Paper: PMC6624175
Source: Rummagene, which extracts columns of genes from supplementary tables. Genes are given as human symbols even where the study used another organism, and not in the table's order.

Column: 12920_2019_Article_515.nxml--Unnamed_1
Caption: classifier in Table 4, we extracted basal-like type specific regulatory modules using CONFIGURE. Table **5**  The results of basal-like type specific regulatory modules obtained by CONFIGURETOX3RALGPS2FUT8HMGCRFOXA1XBP1OVOL1SLC1A4SMAD7CNTN1RARASTARD3PLEKHH3MAGPCGF2E2F3ANP32EGEN1SYNCRIPBEND3MAST4PDE6BROBO2KIF5AABI2PHOX2BDDCMSGN1AKR1D1FABP7PPIFELF5ORAI1PORHMGA1PHB2NCAPD2VANGL2PLEKHA5ETV6PAIP2ERLEC1NECAP1SCRN3ZFP62SLC25A17NPBWR2PTK6SYCE2HN1L
Genes (49): ABI2, AKR1D1, ANP32E, BEND3, CNTN1, DDC, E2F3, ELF5, ERLEC1, ETV6, FABP7, FOXA1, FUT8, GEN1, HMGA1, HMGCR, KIF5A, MAG, MAST4, MSGN1, NCAPD2, NECAP1, NPBWR2, ORAI1, OVOL1, PAIP2, PCGF2, PDE6B, PHB2, PHOX2B, PLEKHA5, PLEKHH3, POR, PPIF, PTK6, RALGPS2, RARA, ROBO2, SCRN3, SLC1A4, SLC25A17, SMAD7, STARD3, SYCE2, SYNCRIP, TOX3, VANGL2, XBP1, ZFP62
